Gene lists read by software from the paper's tables and supplementary files (Rummagene). Names were converted to human gene symbols, whatever the organism studied; row order is not kept.

Genes (39): ANKRD65, C1QTNF5, CACNA1H, CD37, COG1, DNAJB6, EDN2, EPHB3, EXT1, FAM78A, FBLN1, FBLN7, GADD45B, HEYL, IL31RA, KLK5, MYCL, NANS, OSBPL5, PEBP4, PLA2G4C, PRMT7, PTPN21, QRFP, SEMA6C, SHANK2, SHISAL1, SLC44A2, SLURP2, SMAD3, SOX15, SP6, SPAG6, ST3GAL4, STMND1, TFDP1, TULP1, WFIKKN2, ZBTB16
Column: falgy-06-1606255.nxml-Table_3A-Gene_name; Datasheet1.docx-0-Gene_Name

Genes (42): AR, ARHGAP40, ATP10B, ATP2A3, CARD14, CCDC183, CCDC88B, CHDH, CNTN1, CSMD3, CST1, CST4, DPP6, EGLN3, FRMD6, FUT3, GPC3, HBA2, IHO1, JAM2, JSRP1, LDLRAD2, LRFN5, LUM, MAPK8IP3, NELL2, NPNT, PLXNB3, PNCK, PRB1, PRLR, PTN, PTPRH, RILP, SCN2B, SLIT2, SRPK3, STAC, TCP1, TMEM200A, WNT5A, ZNF660
Column: falgy-06-1606255.nxml-Table_3B-Gene_name

Genes (7): EPX, IL10, IL13, IL4, IL5, IL6, TGFA
Column: falgy-06-1606255.nxml-Table_5-Cytokines

Genes (17): CASZ1, CD79B, CPNE7, CTBP2, CYP27C1, DICER1, EGFL7, HOXA2, IGFBP3, INTS1, NTF4, PEBP4, SHISAL1, SOX18, SYNRG, TMEM74B, WNT7B
Column: falgy-06-1606255.nxml-Table_6-Gene

Genes (43): AR, ARHGAP40, ATP10B, ATP2A3, CARD14, CCDC183, CCDC88B, CHDH, CNTN1, CSMD3, CST1, CST4, DPP6, EGLN3, FRMD6, FUT3, GPC3, HBA2, IHO1, JAM2, JSRP1, LDLRAD2, LRFN5, LUM, MAPK8IP3, MCF2, NELL2, NPNT, PLXNB3, PNCK, PRB1, PRLR, PTN, PTPRH, RILP, SCN2B, SLIT2, SRPK3, STAC, TCP1, TMEM200A, WNT5A, ZNF660
Column: Datasheet1.docx-1-Gene_Name

Paper: PMC12176764
